Paper: PMC11543596
Gene lists read by software from the paper's tables and supplementary files (Rummagene). Names were converted to human gene symbols, whatever the organism studied; row order is not kept.

Column: 41391_2023_Article_764.nxml-Table_3-Unnamed_0
Genes (14): BRCA2, BRCA1, RAD51D, FANCL, BARD1, ATM, CHEK1, RAD51B, CHEK2, RAD54L, RAD51C, BRIP1, PALB2, CDK12
